Paper: PMC4951121
Source: Rummagene, which extracts columns of genes from supplementary tables. Genes are given as human symbols even where the study used another organism, and not in the table's order.

Column: pone.0158281.s007.xlsx-ALL-Gene_Set_Seed
Caption: as inputs resulted in identification of some central regulatory subnetworks which are presented at **S4 Table**  Sub-networks Human Amniotic Fluid Stem Cells enriched with downstream neighbors according to Fisher’s exact test.(XLSX)  Click here for additional data file
Genes (87): PARP2, SAP30, SIN3A, CDA, SOX17, FOXA3, SART3, MBD2, VSIR, TPT1, ZNF746, KAT8, DACH1, TFAP2C, ATOH8, ZNF281, SETD7, FOXD3, GADD45G, SOX1, AIRE, FOXP1, NFATC3, WNT11, PCGF1, NR2C2, SMC1A, ARID3A, PRC1, ZNF48, PHF20, NOBOX, TRIM24, SLC22A6, KAT7, BCL7B, TBX3, TET1, HNRNPU, ESRP1, H2AZ1, CD24, LXN, ZNF322, NACC1, ESRRB, XPC, KDM4A, YES1, KDM3A, AICDA, NR6A1, PRDM14, CTNND1, ZSCAN10, DGCR8, SALL4, MAPK12, GMNN, FZD7, GLIS1, DOT1L, SMYD3, PRMT6, BANF1, MYBL2, NR2C1, SMARCB1, TAF3, CHD1, EBF2, GNL3, NIPBL, EPCAM, H1-2, SMARCC1, NR0B1, H1-4, H1-3, NPR1, INO80, ERAS, E2F6, TEAD2, TCF7L1, EOMES, CBX3

Column: pone.0158281.s006.xlsx-ALL-Gene_Set_Seed
Caption: **S3 Table**  Sub-networks Human Amniotic Fluid Stem Cells enriched with upstream neighbors according to Fisher’s exact test.(XLSX)  Click here for additional data file
Genes (61): ZFP42, LEFTY1, KDM5B, DIDO1, EED, NIPBL, HAND1, SFMBT2, NR2F2, MKRN1, MEIS1, DPPA3, NKX1-2, MTF2, HESX1, FOXD3, EHMT1, ZFP57, NOTCH4, SUZ12, ZIC2, DPPA4, LIN28A, KLF7, CRIPTO, ZNF217, TCL1A, KDM3B, NR0B1, TET1, MGP, FGF4, TOR1AIP2, TGIF1, SOX17, GDF3, VLDLR, DMRT1, KDM3A, HELLS, SEMA6A, H1-5, CXADR, L1TD1, GNL3, MAFB, RLIM, MAX, ZIC3, KDM4C, OTX2, HOXB1, RAD21, H1-3, TFCP2L1, EHMT2, JAG2, GSC, LEFTY2, GLI2, PHC1
